Paper: PMC11218177
Gene lists read by software from the paper's tables and supplementary files (Rummagene). Names were converted to human gene symbols, whatever the organism studied; row order is not kept.

Column: 13062_2024_493_MOESM1_ESM.xlsx-Sheet1-Unnamed_1
Genes (26): NOTCH1, MUC16, CREBBP, TP53BP2, APC, RAD9A, ERAP2, H4C2, DLEC1, CAPN15, SYNE1, TP73, TP53, ERCC4, FGFR4, NOTCH4, NCOR2, AJAP1, FAT1, POLR3H, FBXW7, FAT2, EGFR, BRCA2, WNT1, PIK3CA
